Source: Rummagene, which extracts columns of genes from supplementary tables. Genes are given as human symbols even where the study used another organism, and not in the table's order.

Genes (79): CYP1A1 CACNG6 INHBC PROS1 ACTA2 CCNE2 ELOVL6 IL15 LAMA4 SLC17A7 POC1B-GALNT4 GRIN1 ELOVL3 GALNT16 ATP1B2 SERPINF2 FAS CLCA4 SLC26A9 GRIN3B MT2A INHBA BDNF GRIN2B CCR1 TNFRSF11B ACE KCNK5 CCR5 ALPP H4C2 SLC9A3 H4C1 HSD3B1 H3C12 KCNJ4 C4BPB DUSP9 INHBE HLA-G SESN3 TGFBR1 TUBG2 PLA2G2F NFATC4 PLA2G4C GGT6 HSD17B8 GNGT2 H2AC16 SHC2 SV2C CDKN1A ALPI SKIL GCNT1 HACD4 PIK3R5 BMP4 DRD2 CCL3 SPP1 KMO NPR1 TFPI FN1 PLCB4 CYP1A2 BDKRB2 WNT10B COL4A1 TH ALOX5 CTRL GGT1 CCN2 EDA TERT THBS2
Column: 13062_2026_977_MOESM13_ESM.xlsx-Table_S5-MKN-Unnamed_3; 13062_2026_977_MOESM13_ESM.xlsx-Table_S5-MKN-Unnamed_4

Genes (71): ACSL5 RASA3 MACROH2A2 CBS FGF21 C3 ALPP H2BC4 ATP6V1C2 COL5A1 CREB3L1 HAO2 CD86 CSF1R TRAF1 ALPG COL9A3 WNT2B ACVR1C LCK HNF1A CLU ACSBG1 BCL2L1 AXL PTGIS FGFR2 PTGS2 PSPH CACNA1H PLA2G4B NHERF1 CREB3L3 NR4A3 SLC7A9 COMMD3-BMI1 MMP3 HKDC1 KCNN4 VWF CCL5 MAX PTPRR NFATC1 PDGFRA GGT6 GGT1 BMPR1B LAMA1 PGA3 GLDC C1S VEGFA PDGFRB SLC3A1 HOGA1 H4C16 TNC INHBE CARD14 CTH MAPK8IP1 ALPI SLC7A5 HSPA1A PLA2G2A NUPR1 SLC6A19 DDIT4 CPA2 FGG
Column: 13062_2026_977_MOESM14_ESM.xlsx-Table_S6-AGS-Unnamed_3

Genes (70): FGG VWF FGF21 NUPR1 MACROH2A2 MAPK8IP1 PGA3 SLC7A9 CREB3L1 MMP3 HKDC1 PLA2G4B ACVR1C HNF1A CARD14 COMMD3-BMI1 ALPI ALPP CREB3L3 MAX HOGA1 RASA3 CSF1R BCL2L1 COL5A1 CTH TNC C1S SLC6A19 PSPH HSPA1A SLC3A1 NFATC1 LCK DDIT4 HAO2 ACSBG1 CPA2 CLU WNT2B ALPG GLDC ACSL5 INHBE CCL5 LAMA1 NR4A3 C3 PLA2G2A PTGS2 VEGFA KCNN4 FGFR2 TRAF1 CBS BMPR1B PTGIS COL9A3 CD86 GGT1 GGT6 CACNA1H ATP6V1C2 NHERF1 AXL PDGFRA PTPRR PDGFRB SLC7A5 H4C16
Column: 13062_2026_977_MOESM14_ESM.xlsx-Table_S6-AGS-Unnamed_4

Paper: PMC13810957
